Paper: PMC11386216
Source: Rummagene, which extracts columns of genes from supplementary tables. Genes are given as human symbols even where the study used another organism, and not in the table's order.

Column: szae043.nxml-Table_1-Target
Genes (11): NOTCH3, DLL1, HEY1, NOTCH2, NOTCH1, HES1, RPL13A, HPRT1, HEY2, HES4, NOTCH4
